Paper: PMC12254277
Source: Rummagene, which extracts columns of genes from supplementary tables. Genes are given as human symbols even where the study used another organism, and not in the table's order.

Column: 44276_2025_167_MOESM1_ESM.pdf-7-Upregulated_genes
Genes (37): OSR1, CCL21, AHR, OPRPN, LYVE1, CXCL2, TFAP2B, SOX10, CHRDL1, KRT14, CIDEC, STAC2, GABRP, ANGPTL1, SLC34A2, OGN, LEPR, SCGB2A2, FABP4, FCER1A, ADH1C, ADIPOQ, MMRN1, SCARA5, C7, CD1C, ADH1B, COL17A1, SFRP1, VTCN1, PI16, OBP2B, ABCA8, CYP4Z1, FDCSP, PROM1, RERGL

Column: 44276_2025_167_MOESM1_ESM.pdf-9-Upregulated_genes
Genes (9): SLC34A2, CXCL1, CAPN6, PI3, KRT6B, SCARA5, FDCSP, C7, AHR
